Paper: PMC10805842
Source: Rummagene, which extracts columns of genes from supplementary tables. Genes are given as human symbols even where the study used another organism, and not in the table's order.

Column: 41531_2024_638_MOESM1_ESM.pdf-0-Exposure_gene
Genes (21): ADCY9, AMIGO1, BIN3, CENPV, CTSB, DEGS2, DNAAF9, DRAM1, ENPP5, EPG5, FAHD1, FAM47E, MCCC1, MEI1, PLCXD2, PPP1R21, SH3GL2, STBD1, TAL1, ZC3H7B, ZNF391

Column: 41531_2024_638_MOESM1_ESM.pdf-1-TNNI3K
Genes (18): ACTR10, ANKMY1, AREL1, GRK4, ITGA8, LARP1B, P2RX7, PCGF3, PDLIM2, PI4K2A, PLPP5, RCBTB1, RNASET2, SCFD2, SCP2, SLC25A24, TYW5, ZYG11B

Column: 41531_2024_638_MOESM1_ESM.pdf-2-RP1-8B1_4
Genes (22): AVPI1, CAMLG, DALRD3, DDHD2, DISP3, G3BP2, HPR, IFT122, ITCH, LNP1, MORN4, NCKIPSD, ODAPH, PDCD1LG2, PLS1, PROM2, PSMD2, SULT2B1, TSPAN15, TXNDC15, WDR6, ZNF660

Column: 41531_2024_638_MOESM1_ESM.pdf-3-TOR1A
Genes (24): AADAT, AEBP1, ATG14, CCNT2, CD247, CILK1, CLXN, DYNLT5, GALNT6, GOLPH3L, GPA33, GPR161, KTN1, MCM3AP, NEIL2, NIPSNAP2, PANK2, PDHB, POLR3H, RAP1GAP2, TDRD3, TSPYL5, VCL, YIPF7

Column: 41531_2024_638_MOESM1_ESM.pdf-4-GNPDA2
Genes (22): APP, BTNL2, CAPZA1, CHRNB1, FAM89A, GAR1, GUF1, HLA-A, KCTD15, LDHAL6A, MTHFS, NUP85, ODR4, RPS17, SCART1, SFXN4, SMIM22, SRPK1, TRPM2, TUBA1C, YBEY, ZNF738

Column: 41531_2024_638_MOESM1_ESM.pdf-5-AARS
Genes (17): AIFM2, APPL2, ARHGAP19, ASB8, CDIPT, CLNS1A, CPEB1, DRC12, FAM178B, LDHC, LSAMP, MICU1, PEX6, POLR2M, QRICH1, TBC1D2, TPCN2

Column: 41531_2024_638_MOESM1_ESM.pdf-6-ERV3-1
Genes (23): ABO, BACE2, C1orf198, CERS5, CYP4A22, DHRS4L2, DLG4, GSTA1, INPP1, MAEL, NEDD9, P4HTM, PIGG, PLAC9, POPDC2, PPM1A, RHCE, RSPH3, TIE1, TMEM50A, TUBG2, UPB1, WBP1L

Column: 41531_2024_638_MOESM1_ESM.pdf-7-ARNT
Genes (21): C9orf72, CDADC1, CHCHD2, CSE1L, DAPK2, DNAJC3, DNAL1, IPO8, KCNE3, MAN2B2, NDUFB1, PLGRKT, PLPP7, POLM, PPIL6, RRH, TBCD, TESMIN, TRIM69, UBE2W, XIRP2

Column: 41531_2024_638_MOESM1_ESM.pdf-8-MTCH2
Genes (19): AHSA1, ANAPC4, ANXA11, ATRIP, BNIP1, CPSF2, CYP39A1, FBLN1, GALK2, HSPB8, KCNJ3, NCOA6, OXGR1, RBM20, RMC1, TM7SF3, TRAPPC13, TYSND1, WDR25

Column: 41531_2024_638_MOESM1_ESM.pdf-9-CTD-2256P15_4
Genes (21): CCNB1IP1, CHST10, CLHC1, CSDC2, INTS10, KCNJ6, LBHD1, LSM10, MCUR1, MYLK2, OXTR, P3H4, PNKD, ROPN1B, SCIMP, SHBG, SNX27, STYXL1, SULT1A1, SULT1A2, ZNF641

Column: 41531_2024_638_MOESM1_ESM.pdf-10-RP11-102M11_2
Genes (23): ADAMTSL2, AHI1, BCAP29, CLGN, DNAJC5G, DPYSL5, E2F7, HARS1, HDAC9, HFM1, IP6K2, LCN8, MED24, MGMT, NIPAL2, NME5, NOXRED1, PNO1, POLR2D, RHEBL1, TMPRSS5, WNT3, ZNF667

Column: 41531_2024_638_MOESM1_ESM.pdf-11-CDKL2
Genes (9): AKAP3, KCNJ16, PERP, POMT2, RIPK1, STEAP3, THSD7A, TMCO1, TRPM1

Column: 41531_2024_638_MOESM1_ESM.pdf-13-Target_gene
Genes (5): CD38, KANSL1, MMRN1, RAB29, TMEM175

Column: 41531_2024_638_MOESM1_ESM.pdf-14-CD38
Genes (8): CD38, GPNMB, KANSL1, KAT8, MMRN1, NUP42, PRSS36, STX4

Column: 41531_2024_638_MOESM1_ESM.pdf-20-NUPL2
Genes (6): ADORA2B, ARHGAP27, KANSL1, KAT8, TTC19, ZSWIM7

Column: 41531_2024_638_MOESM1_ESM.pdf-26-AAAS
Genes (8): AAAS, ATM, CHMP4B, GAK, NADSYN1, NUP88, RBBP5, SIRT3

Column: 41531_2024_638_MOESM1_ESM.pdf-27-SIRT3
Genes (11): INO80E, KDR, NADSYN1, NRG1, POLE, RBBP5, SETD1A, SFTPD, SIRT3, VTI1A, WNT3

Column: 41531_2024_638_MOESM1_ESM.pdf-28-WNT3
Genes (16): AP2B1, CDC25A, CDH3, DCC, ERBB2, FGFR1, GAB2, GTF2H1, LIMD1, PPARGC1A, PTK2, REV3L, SNRPC, TNKS2, TXNL4A, WNT3

Column: 41531_2024_638_MOESM1_ESM.pdf-29-PTK2
Genes (11): ERBB2, GAB2, GTF2H1, NUP54, RAF1, RAPGEF1, REV3L, SNRPC, TNKS2, WNT3, XRCC4

Column: 41531_2024_638_MOESM1_ESM.pdf-31-Target_gene
Genes (11): AP2B1, CDC25A, CDH3, ERBB2, FGFR1, GAB2, GTF2H1, PPARGC1A, PTK2, REV3L, TNKS2

Column: 41531_2024_638_MOESM1_ESM.pdf-32-SNRPC
Genes (12): DCC, ERBB2, GAB2, NUP54, PTK2, RAPGEF1, REV3L, SNRPC, TNKS2, TXNL4A, WNT3, XRCC4

Column: 41531_2024_638_MOESM1_ESM.pdf-34-Target_gene
Genes (9): CCDC158, CD38, CTSB, FAM47E, ITGA8, KANSL1, PCGF3, SH3GL2, WNT3

Column: 41531_2024_638_MOESM1_ESM.pdf-35-KANSL1
Genes (10): CD38, HLA-DRB1, KANSL1, LRRK2, PCGF3, PRSS36, RAB29, SETD1A, STX4, WNT3

Column: 41531_2024_638_MOESM1_ESM.pdf-36-STX4
Genes (16): CD38, CTSB, FAM47E, GPNMB, HLA-DRB1, ITGA8, KANSL1, MEX3C, NDUFAF2, NUP42, PRSS36, PTPRG, SETD1A, SPTSSB, STX4, WNT3

Column: 41531_2024_638_MOESM1_ESM.pdf-37-LSM7
Genes (15): ARIH2, BIN3, CAB39L, CTSB, GPNMB, IP6K2, KANSL1, LRRK2, NDUFAF2, NUCKS1, NUP42, P4HTM, PPIP5K2, SPTSSB, WNT3

Column: 41531_2024_638_MOESM1_ESM.pdf-38-KANSL1
Genes (5): AREL1, CD38, KANSL1, NDUFAF2, SH3GL2

Column: 41531_2024_638_MOESM1_ESM.pdf-40-AREL1
Genes (14): ALPK1, CCDC158, CYRIB, FAM47E, GPNMB, HLA-DRB1, KANSL1, KCNIP3, METTL13, MIX23, NUP42, PPIP5K2, RAB29, WNT3

Column: 41531_2024_638_MOESM1_ESM.pdf-41-ST8SIA4
Genes (21): AMPD3, AREL1, ARHGEF12, DYRK1A, ITGA8, KANSL1, LSM7, NFATC2IP, PGS1, POLE, PPIP5K2, PRKG1, PRSS3, RETREG3, RNF141, SH3GL2, SKAP1, ST8SIA4, TK1, UBAP2, WNT3

Column: 41531_2024_638_MOESM1_ESM.pdf-42-CHD9
Genes (7): AREL1, KANSL1, NOD2, PRKG1, SETD1A, TOX3, WNT3

Column: 41531_2024_638_MOESM1_ESM.pdf-43-LINC02210
Genes (5): AREL1, KANSL1, P4HTM, PPIP5K2, WNT3

Column: 41531_2024_638_MOESM1_ESM.pdf-45-LINC02210
Genes (6): AMPD3, CTSB, IP6K2, KANSL1, NDUFAF2, WNT3

Column: 41531_2024_638_MOESM1_ESM.pdf-46-AREL1
Genes (8): AAAS, AREL1, GAK, HLA-DMA, HLA-DRB1, LIN52, WNT3, YWHAB

Column: 41531_2024_638_MOESM1_ESM.pdf-47-LIN52
Genes (5): DGAT2, FRAS1, GAK, LIN52, NADSYN1

Column: 41531_2024_638_MOESM1_ESM.pdf-48-VTI1A
Genes (16): AMPH, CASP7, CTSH, DGAT2, EP300, ERBB2, KCNIP4, NADSYN1, NUP88, PNP, PRIM1, PSMB7, RAB5C, RAD18, STX6, TICAM1

Column: 41531_2024_638_MOESM1_ESM.pdf-49-CASP7
Genes (13): BAZ1B, BDNF, BPTF, E2F3, FEN1, GAB2, HSPA4, LSM12, MGA, RAB5C, RBFOX1, USP14, YKT6

Column: 41531_2024_638_MOESM1_ESM.pdf-86-PPARGC1A
Genes (6): ATM, ERBB2, KAT8, NRG1, RAF1, SIRT3

Column: 41531_2024_638_MOESM1_ESM.pdf-87-KAT8
Genes (5): CDH3, GPNMB, KAT8, KDR, SETD1A

Column: 41531_2024_638_MOESM1_ESM.pdf-89-FGFR1
Genes (9): AAAS, ATM, CDH3, ERBB2, FGFR1, KANSL1, NPHS1, RAF1, TXNL4A

Column: 41531_2024_638_MOESM1_ESM.pdf-90-FGFR1
Genes (5): ATM, CDH3, DCC, ERBB2, FGFR1

Column: 41531_2024_638_MOESM1_ESM.pdf-91-FGFR1
Genes (8): ATM, CHMP4B, FGFR1, KDR, RAF1, SETD1A, SFTPD, WNT3

Column: 41531_2024_638_MOESM1_ESM.pdf-92-ATM
Genes (9): ATM, ERBB2, FGFR1, GPNMB, KDR, POLE, PPARGC1A, PTK2, SIRT3

Column: 41531_2024_638_MOESM1_ESM.pdf-93-GPNMB
Genes (8): ATM, CD38, DCC, ERBB2, GPNMB, PPARGC1A, PTK2, TTC19

Column: 41531_2024_638_MOESM1_ESM.pdf-94-ERBB2
Genes (8): FGFR1, GAK, KDR, NRG1, POLE, PPARGC1A, PTK2, RAF1

Column: 41531_2024_638_MOESM1_ESM.pdf-95-FGFR1
Genes (5): DCC, FGFR1, KANSL1, RAF1, XRCC4

Column: 41531_2024_638_MOESM1_ESM.pdf-96-RAF1
Genes (8): ATM, DCC, FGFR1, NPHS1, NUP88, RAF1, VTI1A, XRCC4

Column: 41531_2024_638_MOESM1_ESM.pdf-101-RAF1
Genes (7): ATM, ERBB2, KANSL1, PPARGC1A, RAF1, TXNL4A, WNT3

Column: 41531_2024_638_MOESM1_ESM.pdf-102-ERBB2
Genes (9): ATM, ERBB2, FGFR1, GAB2, KDR, NPHS1, PTK2, RAF1, SFTPD

Column: 41531_2024_638_MOESM1_ESM.pdf-104-FGFR1
Genes (5): FGFR1, KDR, NPHS1, NRG1, RAF1

Column: 41531_2024_638_MOESM1_ESM.pdf-105-REV3L
Genes (11): AP2B1, ATM, ERBB2, GAB2, GPNMB, KDR, PPARGC1A, RAF1, SETD1A, SIRT3, TTC19

Column: 41531_2024_638_MOESM1_ESM.pdf-107-POLE
Genes (6): POLE, RAF1, SIRT3, TTC19, WNT3, XRCC4

Column: 41531_2024_638_MOESM1_ESM.pdf-109-KAT8
Genes (5): ADORA2B, ATM, CD38, CDH3, KAT8

Column: 41531_2024_638_MOESM1_ESM.pdf-113-NPHS1
Genes (9): NPHS1, NUP88, POLE, PTK2, RAF1, REV3L, SFTPD, WNT3, XRCC4

Column: 41531_2024_638_MOESM1_ESM.pdf-114-XRCC4
Genes (7): AAAS, GAB2, GPNMB, PPARGC1A, SETD1A, SIRT3, XRCC4

Column: 41531_2024_638_MOESM1_ESM.pdf-116-TTC19
Genes (5): KANSL1, KAT8, NADSYN1, TTC19, VTI1A
